Source: Rummagene, which extracts columns of genes from supplementary tables. Genes are given as human symbols even where the study used another organism, and not in the table's order.

Genes (783): AAAS, ABCA12, ACAT2, ACD, ACER2, ACER3, ACOT11, ACTA2, ACTL6A, ACYP1, ADK, AFG2A, AGPAT5, AK4, AK5, ALG8, ANKRD29, ANLN, ANP32E, ANTXR1, ANXA4, APLN, APLP1, APOBEC3C, APOD, APOLD1, AQP1, ARHGAP11A, ARHGAP11B, ARHGAP42, ARHGEF28, ARHGEF39, ARL6IP1, ARVCF, ASCC3, ASF1B, ASPM, ATAD2, ATAD5, ATIC, AURKA, AURKB, BAG2, BARD1, BCL2L1, BCL2L12, BIRC5, BLM, BMP5, BORA, BRCA1, BRCA2, BRI3BP, BRIP1, BRIX1, BTG2, BTNL3, BUB1, C11orf24, C11orf97, C18orf54, C1orf21, C1orf74, C5, C5orf34, CACNG7, CALCRL, CBR1, CBX5, CCDC14, CCDC15, CCDC18, CCDC34, CCDC59, CCDC86, CCDC88A, CCL1, CCN1, CCNA1, CCNA2, CCNB1, CCNB2, CCNE1, CCNE2, CCNF, CCNG1, CCSAP, CCT5, CD34, CDC20, CDC25A, CDC25B, CDC25C, CDC45, CDC6, CDC7, CDCA2, CDCA3, CDCA5, CDCA7, CDCA8, CDH13, CDIP1, CDK1, CDK2, CDK5RAP2, CDKN1A, CDKN3, CDT1, CENPA, CENPE, CENPF, CENPH, CENPI, CENPK, CENPL, CENPM, CENPN, CENPO, CENPP, CENPQ, CENPU, CENPV, CENPW, CEP128, CEP55, CEP78, CES2, CFAP54, CGAS, CHAC2, CHAF1A, CHAF1B, CHEK1, CHPT1, CHRNA5, CIP2A, CIT, CKAP2, CKAP2L, CKAP5, CKS1B, CKS2, CLMP, CLN6, CLSPN, CMBL, CMC2, CMSS1, CNOT9, COX10, CPAP, CPSF3, CREBRF, CROT, CSE1L, CTAGE9, CTPS1, CXCR4, CYFIP2, CYP27C1, CYTL1, DARS2, DAW1, DAZAP1, DBF4, DBF4B, DCLRE1B, DCTPP1, DCUN1D5, DCXR, DDB2, DDIAS, DDX21, DDX39A, DEK, DEPDC1, DEPDC1B, DGKA, DHCR24, DHH, DIAPH3, DKC1, DLAT, DLGAP5, DMD, DNA2, DNAJC9, DNMT1, DOCK6, DONSON, DPYSL3, DPYSL4, DSCC1, DSN1, DTL, DTYMK, DUS2, DYNC2I2, DYSF, E2F1, E2F7, E2F8, EBNA1BP2, EBP, ECI2, ECT2, EEFSEC, EFHD2, EIF2B2, EIF2B3, EIF4A3, ELAPOR2, ELOVL2, ELOVL6, ELP5, ENOSF1, EPHA2, EPHA4, ERCC6L, ERFE, ERI1, ERLIN1, ESCO2, ESPL1, ETV4, EXO1, EXOSC2, EXOSC8, EXOSC9, EZH2, FAF1, FAM111A, FAM111B, FAM167B, FAM216A, FAM43A, FANCA, FANCC, FANCD2, FANCG, FANCI, FAR2, FARSB, FAS, FASTKD3, FBL, FBLN5, FBXL20, FBXO5, FDXR, FEN1, FERMT1, FH, FIGNL1, FIRRM, FLOT1, FLRT2, FMR1, FN3KRP, FOXC2, FOXM1, FOXRED1, FUS, FXN, G2E3, GAL3ST4, GAS2L3, GASK1B, GDF15, GEMIN5, GEN1, GINS1, GINS2, GINS3, GINS4, GLO1, GMNN, GMPS, GNL2, GOLGA6L22, GPR4, GPSM2, GRWD1, GSTCD, GTSE1, H1-1, H1-2, H1-4, H1-5, H2AC13, H2AC17, H2AC21, H2AC4, H2AC8, H2AX, H2AZ1, H2BC13, H2BC14, H2BC17, H2BC21, H2BC26, H2BC3, H2BC5, H2BW2, H3C11, H3C13, H3C15, H3C2, H4C13, H4C15, H4C6, HADH, HASPIN, HAT1, HAUS1, HAUS6, HDAC5, HDDC2, HECW2, HELLS, HERC3, HEY2, HJURP, HLA-DPA1, HLA-DPB1, HMGB2, HMMR, HMOX1, HNRNPD, HNRNPH3, HNRNPM, HOXB2, HRCT1, HROB, HSPD1, HSPH1, HYLS1, IARS1, ICAM1, ICMT, ID1, IDH3A, IGFBP1, IGFBP3, IL15, IL18R1, IL33R, INCENP, INSR, IPO5, IQGAP3, ISG20L2, ISOC1, ITGA10, ITGA2, JPT1, JUP, KCNB2, KCNK6, KCNS2, KDM5B, KIAA0586, KIF11, KIF14, KIF15, KIF18A, KIF18B, KIF20A, KIF20B, KIF22, KIF23, KIF24, KIF2C, KIF4A, KIF4B, KIFC1, KLF2, KNL1, KNSTRN, KNTC1, KPNA2, KRT84, LAMB2, LDHA, LDLR, LIN52, LIN9, LMNB1, LMNB2, LRR1, LRRC59, LYAR, LYSET, MACF1, MAD2L1, MAMDC2, MANF, MAP2, MAP3K20, MARS2, MASTL, MBOAT1, MCM10, MCM2, MCM3, MCM4, MCM5, MCM6, MCM7, MCM8, MCMBP, MDM2, MED31, MELK, MERTK, MEST, MFSD2A, MGST1, MIS18A, MIS18BP1, MKI67, MLKL, MND1, MNS1, MPHOSPH9, MRE11, MRPL18, MRTO4, MSH6, MTFP1, MTFR2, MTHFD1, MTHFD2, MTRF1, MYBL1, MYBL2, MYO6, NADSYN1, NAGA, NANOGP8, NARS2, NASP, NAT10, NBN, NCAPD2, NCAPD3, NCAPG, NCAPG2, NCAPH, NCBP1, NCEH1, NCLN, NDC1, NDC80, NDST1, NEDD1, NEIL3, NEK2, NEMP1, NES, NET1, NFATC2, NFYB, NHEJ1, NIBAN1, NIF3L1, NLN, NOL11, NOP56, NOP58, NR2C2AP, NR2F1, NRG1, NRGN, NRM, NSD2, NTN4, NTSR1, NUAK1, NUF2, NUP107, NUP153, NUP155, NUP160, NUP205, NUP35, NUP85, NUP88, NUP93, NUSAP1, NXT2, ODC1, ODF2, OGFOD1, OIP5, OMG, OR10H2, OR10H5, OR5AU1, ORAI3, ORC1, OSBPL11, PAICS, PAK1IP1, PAK6, PARM1, PARP1, PARP2, PARPBP, PATE2, PAX6, PAXX, PBK, PCDH10, PCLAF, PDGFB, PDLIM7, PDSS1, PER3, PFAS, PGAM5, PHF19, PHLDA3, PIGU, PIMREG, PKMYT1, PKN3, PLAUR, PLEK2, PLK1, PLK2, PLK3, PLK4, PLXNA2, PLXNA3, PLXNB1, PLXNB2, PNMA2, PNRC2, POC1A, POLA1, POLA2, POLD1, POLD2, POLE, POLE2, POLQ, POLR2D, POLR3G, POLR3K, POP1, PPIF, PPIL1, PPM1D, PPP1R17, PPP5C, PPRC1, PRC1, PRIM1, PRIM2, PRPF38A, PRPF4, PRPS1, PRR11, PSAT1, PSIP1, PSMC3, PSMD12, PSMD14, PSRC1, PTCHD4, PTGES3, PXDN, PXMP2, RAB32, RAB8A, RABEPK, RAD18, RAD21, RAD51, RAD51AP1, RAD54B, RAD54L, RANBP1, RASSF2, RBBP7, RBBP8, RBL1, RCCD1, REEP4, RELN, REV3L, RFC2, RFC3, RFC4, RFC5, RFWD3, RGCC, RHNO1, RIBC2, RIF1, RIOX2, RLIG1, RMI1, RMI2, RNASEH2A, RNASEH2B, RNF26, RPF2, RPGRIP1L, RPS6KA1, RPUSD3, RRM1, RRM2, RRS1, RSRC1, RTTN, RUMY4, S1PR3, SACK1D, SACS, SAP30, SASS6, SCARA3, SCFD2, SEH1L, SEMA4B, SEPHS1, SERPIND1, SESN1, SESN2, SFXN2, SGMS2, SGO1, SGO2, SH3RF1, SHCBP1, SHMT1, SHQ1, SIGMAR1, SKA1, SKA2, SKA3, SKP2, SLC12A2, SLC16A7, SLC17A9, SLC1A5, SLC25A10, SLC25A19, SLC30A1, SLC38A5, SLC7A1, SLC7A5, SLC7A7, SLC9A1, SLCO2A1, SLFN11, SMAP2, SMC1A, SMC2, SMC4, SNRPA, SNRPB, SPAG5, SPATA18, SPATA33, SPC24, SPC25, SPDL1, SPIN4, SQLE, SRRT, SRSF1, SRSF2, SRSF3, SRSF7, SRSF9, SSRP1, STC2, STIL, STING1, STK39, STMN1, STRIP2, STX11, SULF2, SUV39H1, SUV39H2, SVIP, SYT9, TACC3, TANC1, TBC1D31, TDP1, TEX15, TEX30, TFB2M, TFRC, THOP1, TICRR, TIMELESS, TIMM10, TIMM21, TIPIN, TK1, TM4SF18, TM7SF2, TMEM171, TMEM201, TMEM217, TMEM31, TMEM62, TMEM97, TMPO, TNFRSF10C, TNFSF4, TOMM40, TOMM5, TOP2A, TP53INP1, TP53INP2, TPM3, TPX2, TRAF3, TRIM38, TRIP13, TRMT61A, TROAP, TSR1, TTF2, TTK, TUBB, TUBB4B, TUBB6, TUBG1, TUBGCP4, TUBGCP5, TYMS, UBE2C, UBE2S, UBE2T, UCHL5, UCK2, UGDH, UHRF1, UMPS, UNC5B, UNG, UQCC2, USP1, USP17L15, USP18, UTP20, UTP4, UTRN, VASH1, VCX3B, VPS13C, VRK1, VWCE, WDHD1, WDR62, WDR76, WRAP53, XBP1, XPC, XPO1, XRCC2, XRCC3, YARS1, YEATS4, ZER1, ZFYVE1, ZGRF1, ZMAT3, ZNF280D, ZNF367, ZNF511, ZNF732, ZWILCH, ZWINT
Column: DataSheet1.XLSX-X_Day_1_2Gy-Gene_Symbol
Caption: of ECs with a single 2 Gy Fe ion dose induced different effects after **1**  Click here for additional data file

Genes (369): ABCC3, ABI3, ABLIM1, ACE, ACSS2, ACTMAP, ADAMTS4, ADGRA2, ADGRL1, ADK, ADSS1, AHDC1, AHR, AK4, AKR1B1, ALCAM, ALDH1A1, ALDH2, ALDH6A1, ANKRD1, ANLN, AP1M1, APCDD1L, ARHGAP20, ARHGEF26, ARSD, AURKA, AXL, B3GNT9, BABAM2, BASP1, BBS1, BCAM, BCAS3, BCL2L11, BMX, BST1, BTG2, C11orf91, C19orf33, C20orf144, CA11, CABLES1, CARD11, CAVIN2, CCBE1, CCDC167, CCDC190, CCDC80, CCNA1, CCNA2, CCNB1, CD34, CD44, CDC20, CDC45, CDC6, CDCA8, CDKN3, CEBPD, CENPI, CEP55, CEP68, CHD4, CHD6, CKAP2L, CKS2, CLCN4, CLMB, CLU, CMC2, CMSS1, CMTM3, CNOT6L, COL25A1, CPA4, CPD, CREBBP, CREBRF, CRTAC1, CTSF, CUBN, CUX1, CXCL16, CXCR4, CYP27A1, DAW1, DCAF13, DCBLD2, DELE1, DEPP1, DHCR24, DIAPH3, DKK2, DLGAP5, DLL4, DNAJB4, DNAJC1, DOCK9, DTL, DTYMK, ECI2, EEF2K, EFHD2, EFNA1, EGFR, EIF3L, ELK4, EMP2, EPB41L5, ETS2, FAM111B, FAM117A, FAM117B, FAM124A, FAM171A2, FAM43A, FAM78A, FAT4, FBLN5, FBN1, FGF5, FGL2, FILIP1L, FMO2, FOXA1, FOXC1, FOXM1, FSTL3, FYCO1, FZD8, GAA, GALNT15, GAS6, GLIPR1, GMPR, GPX3, GTF2IRD2, H2AZ1, H2BC9, H3C7, H6PD, HAPLN3, HDAC5, HGSNAT, HIP1, HJURP, HMGA2, HSD17B11, HSPH1, ICAM1, IFI27, IFI6, IGF2R, IGFBP1, IGFBP3, IL33R, IL3RA, ITGA10, JUP, KALRN, KCNMA1, KDM5B, KIF18B, KIT, KLF2, KLK10, KNSTRN, KRT7, LAMA2, LAPTM4B, LDB2, LGALS1, LOC105369669, LOX, LPXN, LRP1, LRP5, LTA4H, LTBP1, LTBP3, LTBP4, LY75-CD302, LYPD1, LYVE1, MAD2L1, MAGED4, MANEAL, MANSC1, MATN3, MCHR1, MCM2, MCM4, MCM5, MCM7, MDK, MED12, MEST, MFAP2, MGARP, MGP, MLEC, MLLT11, MLYCD, MPDZ, MRC2, MRTFB, MRTO4, MYBL2, MYRIP, NALF1, NCAPG, NCAPH, NCEH1, NCOA1, NDC1, NEGR1, NFAT5, NFKBIA, NHERF2, NID1, NIPAL1, NOP53, NPAT, NPR1, NR2F1, OAS1, OGFRL1, ORAI2, ORAI3, ORC1, P2RY2, PAN3, PARM1, PATZ1, PCDHB14, PDK2, PDK4, PEPD, PHF14, PIK3C2B, PIMREG, PINK1, PITPNC1, PKP2, PLAT, PLAU, PLCB2, PLD1, PLK1, PLOD2, PNPLA2, POLA2, POLR1A, PPP1R3B, PRAMEF10, PREX2, PRICKLE2, PRKCH, PRR11, PSAT1, PSMB9, PTGFRN, PTGS1, PTPRB, PVR, RALGAPA2, RASGRP3, RFC4, RNF121, RNF214, RPL28, RPL37, RPS23, RTKN, RUNX1T1, RUVBL2, S100A3, SALL2, SCUBE3, SEMA3A, SEMA3C, SEMA3D, SEMA6C, SERPIND1, SESN3, SETBP1, SHROOM4, SIK2, SIX2, SKA3, SLC16A3, SLC25A19, SLC41A3, SLC44A5, SLC7A5, SLCO2A1, SNED1, SOX18, SPAAR, SPAG5, SPC24, SRPX, ST6GAL1, STC2, STIL, STX11, SULF2, SULT1B1, SULT1E1, SUV39H1, TAGLN, TBC1D2, TCEA2, TCF4, TCN2, TCP11L2, TESK2, TFPI, TFRC, TGFB2, TGFBI, THBD, THSD7A, TIMP2, TIPE1, TK1, TM4SF1, TMCC3, TMEM171, TMEM204, TMEM205, TMTC3, TNFRSF1B, TNFRSF21, TNFSF10, TNFSF4, TNRC6C, TPCN1, TPPP3, TPX2, TRNP1, TSPAN13, TSPAN18, TTC28, TUBB6, TXNIP, UBASH3B, UBE2S, UBE2T, UGDH, UHRF1, USP18, UXS1, VCAN, VSIG1, VWF, WWC3, ZDHHC14, ZER1, ZFP36L2, ZNF185, ZNF280D, ZNF318, ZNF362, ZNF521, ZNF608, ZSWIM8, ZXDA
Column: DataSheet1.XLSX-X_Day_7_2Gy-Gene_Symbol
Caption: of ECs with a single 2 Gy Fe ion dose induced different effects after **1**  Click here for additional data file

Genes (805): ABCB10, ABHD10, ABHD11, ABHD15, ABHD16A, ACACA, ACAT2, ACER2, ACER3, ACKR1, ACLY, ACSL3, ACTA2, ACTL6A, ADAMTS6, ADAMTS9, ADARB1, ADGRE5, ADGRL2, AEN, AKAP1, AKR7A2, ALDH3A1, ALDH3A2, AMD1, AMZ2, ANKRD16, ANLN, ANP32E, ANXA4, APLP1, APOBEC3C, APOBEC3H, APOD, APOL1, AQP5, ARHGAP11A, ARHGAP17, ARHGAP22, ARHGAP26, ARHGEF11, ARL6IP1, ASCC3, ASF1B, ASPM, ASTN2, ATAD2, ATAD5, ATIC, ATOSB, ATP2A3, AUNIP, AURKA, AURKB, B4GALT6, BARD1, BAX, BBC3, BCL2L1, BIRC5, BLM, BLMH, BLOC1S2, BMPR1A, BORA, BRCA1, BRCA2, BRD8, BRI3BP, BRIP1, BTG2, BUB1, C10orf88, C18orf54, C1QBP, C1orf226, C2CD2L, C4orf46, C5orf34, CA13, CABLES2, CABYR, CACYBP, CAD, CAPN15, CCDC190, CCDC25, CCDC90B, CCN1, CCNA2, CCNB1, CCNB2, CCNE1, CCNE2, CCNF, CCNG1, CCT4, CCT5, CCT8, CD28, CDC20, CDC25A, CDC25B, CDC25C, CDC45, CDC6, CDC7, CDCA2, CDCA3, CDCA4, CDCA7, CDCA7L, CDCA8, CDH11, CDH24, CDK1, CDK2, CDK5RAP2, CDKN1A, CDKN2C, CDKN3, CEACAM1, CECR2, CENPE, CENPF, CENPH, CENPI, CENPK, CENPM, CENPN, CENPO, CENPP, CENPQ, CENPU, CENPV, CEP120, CEP128, CEP15, CEP55, CEP78, CEP85, CEP97, CES2, CHAC2, CHAF1A, CHAF1B, CHEK1, CHRNA5, CHST3, CHTF18, CIP2A, CIT, CKAP2, CKAP2L, CKAP5, CKS2, CLCC1, CLN6, CLSPN, CLUH, CMBL, COL18A1, COQ2, COQ3, COX7A2L, CPSF1, CROT, CSE1L, CTCF, CTNNAL1, CTPS1, CTSC, CXCL8, CYFIP2, CYP51A1, DAAM1, DBF4, DCAF11, DCLRE1B, DCP1B, DCUN1D3, DDB2, DDX19B, DDX60, DEK, DEPDC1, DEPDC1B, DGKA, DHCR24, DHCR7, DHH, DHRS13, DHX9, DIAPH3, DIS3L, DKC1, DLGAP5, DLL1, DNA2, DNAJC9, DNMT1, DONSON, DPYSL4, DRAM1, DSCC1, DSN1, DTL, DTYMK, DUSP1, DYNC2I2, E2F1, E2F4, E2F7, E2F8, EBI3, ECT2, EDA2R, EEA1, EEF2K, EFNB1, EFTUD2, EGR1, EIF4A3, EIF4G1, EML3, EML4, EMP2, ENDOD1, EPB41L1, EPN3, ERCC6L, ERI1, ERI3, ERLIN1, ERVFRD-1, ESCO2, ESPL1, ETV4, EXO1, EZH2, F2R, FAM111A, FAM111B, FAM161A, FAM171A2, FAM20C, FAM241A, FANCA, FANCD2, FANCE, FANCG, FANCI, FAR2, FAS, FASN, FBL, FBXO22, FBXO5, FBXW2, FCHO2, FDFT1, FDXR, FEN1, FEZ1, FGF2, FIGNL1, FIRRM, FJX1, FNDC4, FOSL1, FOSL2, FOXM1, FOXRED2, G2E3, GABRA2, GADD45A, GADD45B, GAL3ST4, GALNT15, GART, GAS2L3, GASK1B, GATA2, GBE1, GCNT1, GDAP2, GDF15, GDF5, GEN1, GINS1, GINS2, GJA5, GJC1, GLRB, GMNN, GMPS, GPD2, GPR183, GPSM2, GPX1, GTPBP8, GTSE1, H1-1, H1-10, H1-2, H1-4, H1-5, H2AC13, H2AC15, H2AC17, H2AC19, H2AC20, H2AC21, H2AC4, H2AC6, H2AC8, H2AX, H2AZ1, H2AZ2, H2BC13, H2BC14, H2BC15, H2BC17, H2BC26, H2BC3, H3C11, H3C12, H3C15, H4C1, H4C11, H4C12, H4C13, H4C3, H4C5, HACD2, HACD3, HADH, HASPIN, HAUS1, HAUS6, HAUS8, HDAC6, HEATR6, HECW2, HELLS, HJURP, HLA-DPA1, HLTF, HMGA2, HMGB2, HMGCR, HMGCS1, HMMR, HNRNPF, HNRNPM, HNRNPR, HOXC12, HOXC13, HROB, HSPA1A, HSPA1B, HSPA4L, HSPD1, HSPH1, HTR1B, ICMT, IDH2, IDI1, IFNK, IFT56, IL32, INCENP, ING2, INSIG1, INTS6L, INTS7, IQGAP3, IRAK3, ISCU, ITGA2, KCNJ2, KCNK6, KCNT2, KDM1A, KHK, KIAA0586, KIF11, KIF14, KIF15, KIF18A, KIF18B, KIF20A, KIF20B, KIF22, KIF23, KIF24, KIF2C, KIF4A, KIFC1, KNL1, KNSTRN, KNTC1, KPNA2, KPNB1, LBR, LDLR, LGALS9B, LHFPL4, LIN9, LIPE, LMNB1, LMNB2, LOXL1, LPCAT2, LRCH2, LRP8, LRRC52, LRRC75A, LRRCC1, LXN, MAD2L1, MAGI3, MAMDC2, MAN2A1, MAP3K1, MAP3K6, MARCHF3, MAST2, MASTL, MAZ, MBD3, MBD4, MBD5, MCM10, MCM2, MCM3, MCM4, MCM5, MCM6, MCM7, MCM8, MCMBP, MDC1, MDM2, MECR, MELK, METAP1, MEX3D, MGARP, MGAT5, MID1IP1, MID2, MIMS2, MIPEP, MIS18BP1, MKI67, MLLT3, MLXIP, MMD, MMP15, MMP16, MND1, MNS1, MORC4, MPP1, MR1, MRPL53, MRTO4, MSH2, MSH6, MT1G, MTFP1, MTFR2, MTHFD1, MYBL1, MYBL2, MYH10, MYRIP, MZT1, NASP, NCAPD2, NCAPD3, NCAPG, NCAPG2, NCAPH, NCAPH2, NCBP1, NCOA5, NCS1, NDC1, NDC80, NDE1, NECTIN4, NEDD1, NEDD9, NEIL3, NEK2, NEMP1, NES, NET1, NETO2, NHSL2, NLN, NOL11, NOLC1, NOP14, NPFFR2, NR2C2AP, NRG1, NSD2, NTPCR, NUBP1, NUF2, NUP107, NUP153, NUP155, NUP188, NUP205, NUP35, NUP85, NUSAP1, OIP5, OR2T6, ORAI3, ORC1, OSBPL3, OSBPL6, OSGEPL1, OSMR, PAFAH1B3, PAGR1, PAICS, PAK6, PAQR4, PARP1, PARP2, PARPBP, PASK, PBK, PCDH17, PCLAF, PCNT, PCNX2, PDE3A, PDGFA, PDGFC, PDS5B, PEG10, PEX6, PFAS, PHF19, PHLDA3, PHPT1, PHTF2, PIK3C2B, PIK3CG, PIMREG, PLA2G4A, PLCD3, PLEKHM1, PLK1, PLK2, PLK3, PLK4, PLXNB2, PLXND1, PNRC1, POGLUT3, POLA1, POLA2, POLD1, POLE, POLE2, POLH, POLQ, POLR1C, PPAT, PPCDC, PPIL1, PPM1D, PPP1R16B, PPRC1, PRC1, PRIM1, PRKD1, PRMT7, PSIP1, PSMC3, PSMG1, PSTPIP2, PTCH1, PTCHD4, PTDSS1, PTP4A1, PUS7, PVR, PYGL, RAB33B, RAD51, RAD51AP1, RAD54B, RAP2B, RASSF1, RBBP8, RBL1, RBM38, RCC1, RCC2, RCN1, RFC2, RFC3, RFC4, RFC5, RFWD3, RHNO1, RIBC2, RIOK1, RLIG1, RMI1, RMI2, RNASEH2A, RNF26, RPA1, RPAP3, RPL34, RPL35A, RPS27L, RRM1, RRM2, RRM2B, RRP1B, RUMY4, SAAL1, SACK1D, SARM1, SASS6, SCARA3, SCD, SCML2, SDAD1, SELENBP1, SEMA3G, SERPINB9, SERTAD1, SERTM1, SESN1, SESN2, SFMBT1, SGF29, SGO1, SGO2, SH2B2, SHCBP1, SHMT1, SIRPA, SKA1, SKA3, SLBP, SLC16A13, SLC19A1, SLC1A4, SLC1A5, SLC25A19, SLC38A5, SLC5A6, SLC7A2, SLCO2A1, SMARCD2, SMC1A, SMC2, SMC3, SMC4, SMDT1, SNRNP40, SNRPD1, SPAG5, SPATA18, SPATA33, SPATA7, SPC24, SPC25, SPDL1, SPIN4, SPMAP2L, SQLE, SRGAP2, SRRT, SRSF1, SSRP1, ST8SIA4, STIL, STING1, STIP1, STK17B, SUN2, SUPT16H, SUPT4H1, SUV39H1, SUV39H2, SUZ12, TACC3, TAF5, TAP2, TBC1D22B, TBCD, TECR, TELO2, TEX30, TFAP4, TFRC, THAP10, THAP12, THOC1, TICRR, TIGAR, TIMELESS, TIPIN, TK1, TMC7, TMEM106C, TMEM143, TMEM183A, TMEM201, TMEM204, TMEM217, TMEM38B, TMEM47, TMEM88, TMEM97, TMPO, TNFRSF10C, TNFSF18, TNFSF4, TOB1, TOMM40, TOP2A, TOPBP1, TP53I3, TP53INP1, TP53INP2, TPX2, TRAIP, TRAP1, TRIAP1, TRIB2, TRIM32, TRIP13, TSSK3, TTF2, TTI1, TTK, TUBGCP3, TYMS, UBA2, UBC, UBE2C, UBE2Q2, UBE2S, UBE2T, UBL4B, UBR7, UHRF1, UNG, URB2, USP1, USP13, USP37, VANGL1, VARS1, VARS2, VRK1, VWCE, WASF1, WDHD1, WDR62, WDR76, WEE1, WSB2, XPC, XPO1, XPO5, XPOT, XPR1, XRCC3, YAP1, YBX3, ZC3H12C, ZCCHC14, ZFP30, ZMAT3, ZNF215, ZNF239, ZNF367, ZNF567, ZNF574, ZNF639, ZNF79, ZNF841, ZNF862, ZNF875, ZNRF1, ZPR1, ZW10, ZWILCH, ZWINT
Column: DataSheet1.XLSX-Fe_Day_1_2Gy-Gene_Symbol
Caption: of ECs with a single 2 Gy Fe ion dose induced different effects after **1**  Click here for additional data file

Genes (1165): ABCA6, ABCA8, ABCB1, ABHD14B, ABL1, ACER2, ACKR1, ACO1, ACOT9, ACP2, ACP5, ACSL1, ACSS2, ACTA2, ACTMAP, ACTR3, ADA, ADAM23, ADAMTS1, ADAMTS6, ADARB1, ADCY4, ADGRG6, ADGRL1, ADK, ADM, ADRA1B, ADSS1, AEBP2, AEN, AFAP1L1, AGFG2, AGPS, AHDC1, AHNAK2, AIF1L, ALDH1A1, ALDH1B1, ALDH1L2, ALDH2, ALDH3A1, ALDH3A2, ALDH6A1, ALDH9A1, ALKBH7, AMZ2, ANGPT1, ANGPT2, ANKIB1, ANKRD1, ANKRD16, ANKRD35, ANKRD44, ANKS1A, ANLN, ANP32B, ANXA4, AOX1, AP1S1, AP4E1, APAF1, APBA2, APCDD1L, APLN, APLP1, APOBEC3C, APOBEC3G, APOD, AQP5, AR, ARAP3, AREG, ARFGEF3, ARHGAP22, ARHGAP24, ARHGAP26, ARHGAP31, ARHGAP4, ARHGEF15, ARHGEF17, ARL5B, ARL6IP1, ARPC5L, ARRDC2, ARRDC3, ARSA, ARSJ, ARSK, ASAP3, ASCC3, ASNS, ASPM, ASTN2, ATAD2, ATF3, ATG4A, ATOSB, ATP13A2, ATP13A3, ATP1B1, ATP2A3, ATP2B1, ATP6V1B2, ATP6V1D, ATXN1, AXL, B3GNT5, B4GALT1, BAG2, BAK1, BASP1, BAX, BAZ1A, BBC3, BBS5, BBS7, BCAM, BCAS3, BCKDHA, BCR, BFSP1, BGN, BHLHE40, BIN1, BIRC3, BLOC1S2, BMAL2, BMP4, BMP6, BMX, BRPF3, BTD, BTG3, BUB1, BYSL, BZW1, C10orf88, C11orf91, C11orf96, C1GALT1, C1orf21, C1orf226, C2orf66, C3orf52, C3orf62, C6orf62, CA13, CABLES1, CABYR, CALCRL, CALHM2, CAPZA1, CASKIN2, CASP12, CASTOR1, CAVIN1, CAVIN2, CBX5, CCBE1, CCDC121, CCDC122, CCDC80, CCDC85A, CCDC88C, CCDC90B, CCL5, CCM2L, CCNA1, CCNA2, CCND1, CCNE2, CCNK, CCP110, CD276, CD40, CD44, CD68, CDC20, CDC25B, CDC42EP1, CDC42EP3, CDH13, CDH24, CDIN1, CDK1, CDK19, CDKL5, CDKN1A, CDKN1B, CDKN2B, CDKN2C, CEACAM1, CEBPB, CEBPD, CEP15, CEP55, CEP57, CERK, CERS6, CES2, CHAC1, CHST11, CIC, CITED2, CIZ1, CKAP2L, CLDN1, CLIP3, CLMP, CLU, CMAS, CMBL, CMIP, CNEP1R1, CNNM3, CNTNAP3B, COL4A6, COPS4, COPS8, COPZ2, COQ3, CPA4, CPD, CPNE2, CPNE7, CREBBP, CRIP2, CRNKL1, CRYL1, CSGALNACT2, CSRNP1, CTDSP2, CTDSPL, CTNNAL1, CTSC, CTSF, CXCL10, CXCL11, CXXC5, CYB5R4, CYFIP2, CYLD, CYP2U1, CYP51A1, CYTL1, DAAM1, DAB2IP, DAPK1, DBP, DCAF11, DCBLD2, DDB2, DELE1, DEPP1, DESI1, DGKA, DHCR24, DHCR7, DHRS13, DHRS3, DHRS7B, DHRS9, DIAPH3, DIPK1B, DKK1, DKK2, DLGAP5, DLL4, DNAJB12, DNAJB4, DNAJC21, DNAJC27, DNAJC4, DNAJC6, DOCK10, DOCK7, DOCK9, DOLK, DPH6, DPYD, DPYSL2, DPYSL4, DRAM1, DRP2, DSEL, DTL, DUSP1, DUSP10, DUSP14, DUSP4, DUSP5, DYNLT1, DYNLT5, DYRK3, E2F7, E2F8, EBI3, EBNA1BP2, ECH1, EDA2R, EDN1, EED, EEF2K, EEIG2, EFCAB11, EFNA1, EFNB1, EGFR, EGR1, EHD2, EHMT2, ELF2, ELK3, ELL2, ELMO1, EMCN, EMP2, ENTPD6, EPB41L1, EPB41L2, EPB41L3, EPB41L4A, EPB41L5, EPHB4, EPN1, ERMP1, ERV3-1, ERVFRD-1, ESAM, ESM1, EXOC6, F2R, FAM111B, FAM114A1, FAM117A, FAM117B, FAM124B, FAM167B, FAM171A2, FAM171B, FAM204A, FAM229B, FAM43A, FAM50B, FAM78A, FAM91A1, FANCE, FAR2, FAS, FAT4, FBN1, FBN2, FBXO22, FCGRT, FDX1, FDXR, FEZ1, FGD1, FGD5, FGF2, FGF5, FGL2, FHL2, FHOD1, FILIP1L, FKBP1B, FLNB, FLNC, FLOT2, FMNL3, FNBP1, FNDC4, FOCAD, FOSL1, FOXC1, FOXC2, FOXG1, FOXM1, FOXN3, FOXO1, FOXO4, FOXP4, FOXRED2, FRMD5, FST, FSTL3, FZD1, FZD8, GAB3, GADD45A, GAL3ST4, GALC, GALNT10, GALNT15, GAMT, GANC, GAS2L3, GAS6, GASK1B, GATA2, GBE1, GBP1, GBP5, GCHFR, GCKR, GCLM, GCNT1, GCNT2, GDF15, GDF5, GDF6, GDPD5, GFPT2, GFUS, GGA2, GGT5, GHDC, GIMAP1-GIMAP5, GIMAP4, GIMAP6, GIMAP8, GINS2, GIPC2, GJA1, GJA5, GLIPR1, GLIPR2, GLRB, GLRX, GLRX3, GMFG, GNG11, GNMT, GNPNAT1, GOLT1B, GPC1, GPC6, GPR146, GPR37, GPRC5B, GPX1, GRAMD1C, GRAP, GRAPL, GRK2, GSDMC, GSDME, GSE1, GSTT1, GULP1, H1-2, H2AZ1, H2BC14, H3C11, H3C15, H3C3, H4C3, H6PD, HBEGF, HCN2, HDAC5, HDAC9, HDDC2, HECW2, HEG1, HES1, HES2, HIVEP3, HLA-DPA1, HMBOX1, HMGA2, HMGCS1, HMOX1, HOMER3, HOMEZ, HOXA2, HOXA4, HOXD8, HRCT1, HSD17B11, HSDL2, HSPA4L, HTR1B, HTR1D, HTR2B, HVCN1, HYAL1, IARS1, ID1, IFT122, IGBP1, IGFBP3, IGFBP4, IKBKE, IL13RA1, IL15RA, IL17RA, IL1A, IL1RAPL1, IL22RA1, IL32, IL33R, INPP5D, INPP5K, INSIG1, INSR, INSYN2B, IPPK, IQCK, IRAK2, IRAK3, ISCU, ITGA2, ITGA3, ITGA6, ITGBL1, ITPR3, JUND, JUP, KALRN, KANK2, KAT6A, KAT6B, KAZALD1, KCNB2, KCTD1, KCTD12, KCTD9, KIAA0513, KIF11, KIF15, KIF17, KIF20A, KIF22, KIF23, KIF3A, KIRREL1, KITLG, KLF10, KLF11, KLF12, KLF2, KLF6, KLHDC8B, KLHL24, KNL1, KPNA2, LACC1, LACTB, LAMA2, LAMA3, LAMB2, LAMC2, LAMP3, LAPTM5, LCORL, LDB1, LDLR, LDLRAP1, LDOC1, LGR4, LHFPL2, LIMS2, LIPG, LMBR1, LMBR1L, LMBRD1, LMCD1, LMLN, LOX, LPCAT2, LPXN, LRCH1, LRP5, LRP6, LRP8, LRRC32, LRRC75A, LTBP1, LTBP3, LURAP1L, LXN, LY6K, MACF1, MALL, MAMDC2, MAML1, MAN1A1, MANSC1, MAP3K11, MAP3K3, MAP4K5, MAPK3, MARCHF8, MARCKSL1, MAST3, MCC, MCM6, MDM2, ME1, MECOM, MED12, MEGF6, MEGF9, MEIS2, MELTF, MEPCE, MEST, MET, MFAP2, MFAP3, MFNG, MFSD12, MGAT1, MGLL, MGP, MGRN1, MGST1, MID1, MIMS2, MKI67, MKNK2, MLEC, MLLT1, MLLT11, MLLT3, MLXIP, MMP1, MMP15, MMP16, MMP2, MOCOS, MPHOSPH6, MPP4, MPPE1, MR1, MRC1, MRPL15, MRPL39, MRTFB, MSH6, MSMO1, MT2A, MTBP, MTHFD1L, MTHFD2L, MTMR10, MTMR11, MTSS2, MXD1, MYL6, MYLIP, MYO5C, MYORG, MYRIP, N4BP3, NAA38, NABP1, NADSYN1, NAGK, NALCN, NAV2, NAV3, NBEA, NCAPH, NCEH1, NCR3LG1, NCS1, NDC80, NDRG3, NDUFAF8, NECTIN4, NEDD9, NEIL3, NEK6, NFE2L3, NFIC, NHEJ1, NIBAN2, NLGN1, NLN, NME1, NOB1, NOCT, NOD2, NOL6, NOPCHAP1, NOS1AP, NOTCH1, NOTCH2, NOVA2, NPC1, NPR1, NR2F2, NR5A2, NRARP, NRCAM, NRG1, NRGN, NRIP3, NRM, NRP2, NSG1, NSUN2, NT5C2, NTPCR, NUAK1, NUAK2, NUDT15, NUMA1, NUMBL, NUSAP1, ODC1, OLFML3, OLIG2, OMD, OPTN, OR1L8, OR52M1, ORAI1, ORAI3, OSBPL3, OSBPL6, OSTF1, OTUD1, P2RY2, P3H4, P4HA2, PANX1, PATZ1, PBK, PCDH10, PCDH7, PCGF2, PCIF1, PCNA, PCNX2, PCNX4, PCSK7, PDCL, PDE3A, PDGFB, PDIA5, PDK4, PDP1, PDPR, PER1, PERP, PFKFB3, PFN2, PHF19, PHLDA3, PHLDB2, PHLPP1, PHPT1, PI4K2A, PIDD1, PIK3C2B, PIK3CG, PINK1, PINLYP, PIR, PITPNC1, PITPNM3, PITRM1, PKD1L1, PKHD1L1, PKIA, PKIG, PKM, PKP2, PKP4, PLA2G4C, PLAT, PLAU, PLAUR, PLCG1, PLD2, PLEKHA1, PLEKHA6, PLEKHB2, PLEKHM1, PLK1, PLK2, PLK3, PLLP, PLOD2, PLPP1, PLPP3, PLPP4, PLPPR2, PLSCR4, PLVAP, PLXNA3, PLXNB1, PMAIP1, PNP, PNPLA2, PNPT1, POFUT4, POLH, POU6F1, PPFIBP1, PPP1R13B, PPP1R16B, PPP1R9B, PPP3CA, PPP4R3A, PPP5C, PRCP, PRDM11, PRDM8, PREX2, PRICKLE1, PRKCD, PRKD1, PRKD2, PRR15, PRTG, PSIP1, PSMA3, PSMB9, PSMD14, PSME4, PSTPIP2, PTCH1, PTCHD4, PTDSS1, PTER, PTGR1, PTPN21, PTPRB, PTPRE, PTPRG, PTS, PVR, PXDC1, PXK, PXMP2, QNG1, RAB1A, RAB23, RAB3B, RAB3D, RAC2, RAMP2, RANGAP1, RAP2B, RAPGEF3, RAPGEFL1, RAPH1, RARA, RBM38, RECK, RELN, RERE, RFK, RFLNB, RFTN1, RFX3, RGCC, RGL1, RGL2, RGS3, RHBDF2, RHOJ, RILPL1, RMND5A, RNASE1, RNF114, RNF19B, RNF44, ROBO4, ROR1, RP2, RPS27L, RPS6KA2, RRAS2, RRM2, RRM2B, RSPO3, RTCA, RTKN, RTN4, RUNX1T1, RUSC2, RXRA, S100A3, S1PR1, S1PR3, SACK1D, SAMD1, SARM1, SAT1, SCAP, SCARB1, SCARF1, SCRIB, SDC4, SDK1, SEC14L2, SELENBP1, SELENOI, SELENON, SEMA4C, SEMA6B, SEMA6C, SERPIND1, SERPINF1, SERTAD1, SERTAD4, SESN1, SESN2, SF3A2, SFR1, SGCB, SGCE, SGF29, SGMS2, SH3PXD2B, SH3RF1, SH3RF2, SHC3, SHE, SHMT1, SIGIRR, SIK2, SIRPA, SKA1, SKA3, SKI, SKIL, SLC10A7, SLC12A4, SLC16A7, SLC1A1, SLC1A5, SLC25A30, SLC2A6, SLC30A1, SLC35E3, SLC37A2, SLC38A1, SLC41A2, SLC43A1, SLC43A2, SLC43A3, SLC44A2, SLC46A1, SLC49A4, SLC4A11, SLC6A6, SLC7A11, SLCO2A1, SLCO4A1, SLFN12, SMAD6, SMAD7, SMARCD2, SMCHD1, SMIM13, SMTN, SMURF1, SNED1, SNRPN, SOAT1, SOBP, SORBS2, SORBS3, SORT1, SOWAHB, SOX18, SP1, SPAG9, SPATA18, SPATA6, SPATA7, SPOCK1, SPRY1, SPRY3, SPRY4, SPRYD7, SPTAN1, SQLE, SRGAP1, SRPX, SRXN1, SSH2, SSR3, ST3GAL1, ST3GAL5, ST6GAL1, ST6GALNAC3, STARD4, STARD8, STAT5A, STC2, STK17B, STK38L, STK39, STRIP2, STX12, STX6, STYK1, SULF2, SUN2, SUSD5, SVIL, SYBU, SYNE3, TACC3, TAMALIN, TANC1, TAOK2, TAP1, TBC1D15, TBC1D19, TBC1D2, TBC1D4, TBCEL, TCAF2, TCF7L1, TCF7L2, TCP11L2, TEAD2, TECR, TEK, TENM3, TEX2, TFAP4, TFRC, TGFBI, THAP11, THRA, THSD1, THSD7A, TIE1, TIGAR, TIPE1, TK1, TLCD1, TLE4, TM7SF3, TMEM106A, TMEM144, TMEM150C, TMEM156, TMEM204, TMEM217, TMEM233, TMEM39B, TMEM62, TMEM68, TMEM88, TMPO, TMT1A, TMTC2, TNFAIP3, TNFRSF10B, TNFRSF12A, TNFRSF21, TNFSF13, TNFSF18, TNFSF4, TNFSF9, TNRC18, TNRC6C, TNS1, TNS2, TOB1, TOM1L1, TOP2A, TP53I3, TP53INP1, TPCN1, TPM4, TPST2, TPX2, TRAF3, TRAF7, TRAK1, TRIAP1, TRIB2, TRIM32, TRIM35, TRIM69, TRNP1, TRPM3, TRPV2, TSC22D3, TSEN54, TSPAN6, TSPO, TSPYL2, TTC17, TTC21B, TTK, TTPAL, TUBB6, TUBG1, TUSC3, TXN, TXNDC16, TXNIP, TYMS, UACA, UAP1, UBALD1, UBC, UBL7, UBXN2B, UCHL3, UHRF2, UNC5B, USP31, UXS1, VAC14, VASH1, VEGFC, VKORC1L1, VSIG1, VWCE, VWF, WASF1, WASF2, WASF3, WBP1L, WDR41, WDR47, WDR75, WDTC1, WFS1, WSCD1, WWC3, XPC, YEATS4, YPEL3, ZBED3, ZBTB39, ZBTB44, ZBTB8A, ZCCHC14, ZDHHC16, ZDHHC2, ZDHHC21, ZFAND1, ZFP36L2, ZMYM3, ZNF117, ZNF185, ZNF219, ZNF358, ZNF362, ZNF366, ZNF385A, ZNF414, ZNF467, ZNF521, ZNF525, ZNF561, ZNF574, ZNF609, ZNF689, ZNF79, ZNF827
Column: DataSheet1.XLSX-Fe_Day_7_2Gy-Gene_Symbol
Caption: of ECs with a single 2 Gy Fe ion dose induced different effects after **1**  Click here for additional data file

Paper: PMC5622284 (part 1 of 3)
